Paper: PMC4875603 (part 2 of 2)
Source: Rummagene, which extracts columns of genes from supplementary tables. Genes are given as human symbols even where the study used another organism, and not in the table's order.

Column: 12864_2016_2720_MOESM5_ESM.xlsx-UR_Darkred_Endo_INF_v_UNINF-Upstream_Regulator
Genes (28): TBX5 SCX MEF2C DIO3 SMARCD3 ADCYAP1 CCL20 SMARCB1 RYR1 PPP1R1A GDF2 BCL6 DAG1 TWIST1 FOXO1 NEUROG1 NEUROD1 NPPC FKBP1B TBXT SGCA TGFB1 HNRNPA2B1 NKX2-3 CACNA1D HRAS APP BMPR1B

Column: 12864_2016_2720_MOESM5_ESM.xlsx-UR_Red_Endo_INF_v_UNINF-Upstream_Regulator
Genes (474): DUSP1 MAPK13 JAK1 CX3CR1 PTGER4 DDX25 CRKL IL15 F2 IL3 PRKAA2 NOD1 ARHGAP21 SELPLG IFNG DOCK8 TNFSF15 NFATC2 CALCA C5AR1 MAPK8 AKT1 ODC1 OSM NLRC5 LY6E ZBTB16 TRIM32 SMARCA4 IKBKE BRD2 CD180 KIT HIF1A TGFB1 SPI1 TREM1 IL2 LGALS1 GAB1 ORMDL3 SMPD2 FZD9 EBI3 SRC IL12B TERT ADIPOQ HLA-B HSD17B4 APOH TRAF2 GJA1 MOG HSP90B1 SUMO3 FCER1G CPB2 TOLLIP TRIM8 EP300 IL11 IFNLR1 BTNL2 FPR2 IL32 RETNLB RHOB TNFAIP2 SLC9A3 TREM2 SUMO2 IFNA2 INPP5D BIRC2 MLST8 IFNL3 IRAK4 S100A8 GAPDH IL36B IRF1 PTPN6 C3AR1 TLR8 ERVW-1 IGBP1 APOC3 KCNA3 PTX3 CD86 IGF2 NFKBIA ALOX5 TLR7 TNC USP18 BRCA1 PTEN IL10 LIPG IFIH1 TXN PRF1 MAP2K3 EGR1 TBK1 FOXO3 CCR2 IFNA8 PARP1 IFNAR1 IFNK TNFRSF1B AGER ATM NLRP12 CD80 ANXA1 PDCD1 CHUK NKX2-3 TRAF3 STAT2 STAT6 CRP FCGR2B PRDM5 TICAM1 PLAU IRAK3 NOS3 PLCG1 TARDBP IFNB1 APOA1 UBD IKBKB TNFSF13B GSK3B TLR5 TRIM24 TNF TRADD ING4 APOE LDLR PARP9 LCN2 LYN PGF STAT1 NLRX1 PRKCA ASH1L RTKN IL1R1 CFTR STAT3 IL23A BSCL2 OLR1 PLAAT4 FAS IFNA14 SMARCB1 SQSTM1 SPON2 IRF7 ATP8A2 ZC3H14 SP3 IL13 FOXN1 CYLD SMURF1 DNAH8 IFNAR2 ACOD1 ADAMTS12 TRAF6 CASP2 HOXB13 TRAF3IP2 IFNA16 SCARB1 DAXX IL36R DEPTOR APP TNFRSF12A CGAS IFNE PRKCE FOXP3 IL18 ABCD2 PDE5A RELA S100A9 LILRB4 MYC JAK3 FANCC VIPR1 CSF2 ADRM1 IL1A SERPINA4 PPP2R5C IFNA7 CYP27B1 CD14 TNFRSF4 IL4 TGFB2 DNASE2 NOD2 EGFR IRF2 ZFP36 LECT2 FADD SOCS3 TNFRSF6B C1QA CD40 CD4 TIRAP BUD23 FLT3LG TAF4B IL27 PLA2G10 EIF2AK2 MSR1 PRL CREBBP SATB1 SP1 NEDD9 ADORA2B ERBB2 FABP4 REL IL17A IFI16 ADCYAP1 GFI1 LY96 RIGI CXCR2 TNFRSF8 CD274 IL6R LYL1 BCL6 PDLIM2 LEPR HDAC3 TRPV4 HGF TLR1 PTPN22 TNFRSF1A TYK2 IL7 MKNK2 VIP MBP TANK KLF6 TP53 IL17D WNT5A KRT17 CRADD COL18A1 IFNA4 PROC TLR9 KRAS HOXA9 PRKCD MEOX2 MAPKAPK2 IL19 ACKR2 FASLG IRF4 BIRC3 GAS6 ALOX15 CNOT7 IL12A PLK4 IL27RA SERPINF1 APOB STING1 TGFA PSMB8 PLG KLF2 MYD88 EIF4E KITLG MAPKAP1 P2RX7 IFNA17 ARRB2 DCN HOXA7 HMGB1 MERTK TGM2 ACKR1 PON1 TREX1 RPS6KB1 FOXO1 IL6 C3 ITGB2 SMAD3 PAF1 IL21 ARG1 MIF PSMB10 CD28 TSC22D3 MAP2K1 HMOX1 RELB JUN IRAK1 IFNA5 JAK2 IFNA21 IRF8 CLEC7A NR3C1 RIPK2 PBK F10 TNFSF12 KCNK2 NOS2 NRAS TYROBP IFNW1 NCOA2 CTSZ TNFSF10 MAP3K7 CD200 IL17RA TAB1 IFNL1 SAMHD1 PIK3R1 RNASE2 MTOR PTPRJ SOCS1 STAT4 ELAVL1 IL1RN MAP3K14 VEGFA A4GALT PSMB9 CEBPA IRAK2 CAT CLEC6A RNASE1 TNK1 SERPINA1 CCL3L3 CCL5 C5 MAVS SMAD7 POU2F1 SERPIND1 RPS6KB2 SAMSN1 CTLA4 CCL4 CTSE CIDEC CHRNA1 CD5 GPS2 MARK2 IRAK1BP1 AGT IL1B NUPR1 PLCG2 HSPD1 NFKB1 CORT SLPI SERPING1 TLR2 GNG2 TNFSF14 EPHX2 IRF5 ANG GRK5 SASH1 RNF216 PRDM1 IL33 PTGER1 IFNA10 PRKCB CCR5 CDKN2A CSF3 RPSA IRF6 MAPK1 NODAL LY75 TNFAIP3 NTRK2 PLK2 F2RL1 KLK8 TNFRSF18 FOSL1 PPP2CA NFKBIB PAX5 LTBR ZBP1 TRAF5 IGF1 OSCAR IRF3 IRF9 TLR4 LILRA2 PLD2 CAMP UBA7 SYK SPHK1 LBP LPL ARRB1 MTPN CXCR4 TNFSF11 CCL2 TSC1 TSLP TLR3 CD40LG PTGS2 FCGR2A SMAD6 PFN1 PDPK1 MAP2K6 IL25 MSC MAPK9 IFNA6

Column: 12864_2016_2720_MOESM5_ESM.xlsx-UR_Greenyellow_Thy_UNINF_v_CON-Upstream_Regulator
Genes (208): PDGFB ZFPM2 PIAS1 NKX2-1 GRK2 STUB1 WNT11 SMAD4 IL2 MAP2K6 ACTA2 PDLIM2 RET BDNF MEF2C NXF3 TGFB1 PIK3R6 ACTG1 INHA OXT SPRY4 SOX10 DGCR8 MAP3K1 GATA4 FOXF1 FGF4 APP MAML1 ERG MTPN F2R KLF4 KRAS WWTR1 ABLIM3 IGF1 DUSP14 TGFBR2 NEUROG1 EPHB4 IGFBP4 RHOA HRAS CORIN TBX3 FOXP1 SP1 TAF4 SMAD3 JAG1 HEYL YY1 MEF2D IL1B RBPJ APBB1 PHF5A HIF1A NME1 TP53 SPTLC2 NOTCH3 EGF TAF4B FGFR2 FBN1 CDH2 HAND2 GLIS2 JUN CCN2 TP53BP2 HDAC2 IL1A PIK3R5 FGF2 SMARCD3 EDN1 GATA6 SHH IPMK AGT FHL2 HTT MIB1 SEMA7A NOTCH1 BIRC5 ACVRL1 ENG LPXN WNT3A MAP2K1 GNA15 IL7 BRD2 KCNJ11 SRF MAPK14 SKIL PRKG1 GDF9 BDKRB2 PTH RUNX2 IL15 SF1 TNF FOS USP7 IL17A GJA1 ABRA NREP PDGFRB PKN1 HGF HNRNPA2B1 NFATC3 MDK SKI AHR DLL1 PGR TGFB3 LTBR VEGFA BMP6 RLIM HDAC6 ERBB2 CAMTA2 POSTN CRIPTO MED28 MYOCD STAT3 GNA12 LNX2 RHOJ ADAMTS5 TBX5 LAMC1 F2 FRS2 TCF3 ASCL1 SMYD1 CYP2J2 HIC1 SMAD1 SMAD2 MYL11 F7 INHBA MGP TBXT BMP4 CREB1 ARID5B GDF15 FOXA2 RXFP1 SMO ABLIM2 SMAD7 HEY2 KITLG FOXA1 MYCN HOXC8 MYOC TGFB2 CTNNA1 NOTCH4 HEY1 MRTFA SMARCA4 FSHR FSHB TGFBR1 ERBB4 ACE2 ABLIM1 CTNNB1 AKT1 PLOD1 TEAD1 CKAP4 YAP1 IKZF1 EGFR IGFBP2 TWIST1 MYH11 DMD HDAC5 ALDH1A2 NPR1 GNA13 BMP10 GFUS BMP2 PKP2 EPAS1 MAP2K7

Column: 12864_2016_2720_MOESM5_ESM.xlsx-UR_Purple_Thy_UNINF_v_CON-Upstream_Regulator
Genes (471): IL27 NR4A1 PRDX6 CCN1 CYLD JUND TNF CAT PTGS2 IL1R2 TNFRSF14 PGF NSD1 CA4 OCLN TP63 IFNA21 KRT14 LILRB1 ELF3 APC TGM2 IL12B MED25 KLF12 CBX7 ITGB2 PTK2 TNFSF12 NR3C1 NEU3 SECISBP2 NFATC2 HSPG2 TLR5 IFNA7 TGFB1I1 EZH2 CD151 IFNA2 TAB1 NKX6-2 TNFRSF8 LBP PAX1 FCAR DEPTOR MRTFA LAMA5 FGF7 TIRAP TNFRSF4 CYP2R1 POU2F3 IL36A CXCR2 IKBKG CTNNB1 JAG2 MAP2K3 TNFRSF6B GATA4 ITIH4 F2RL1 TBK1 PHF21A STAT2 IKBKE IFNL3 PYCARD MAP2K7 ZNF613 TNFSF9 ETV5 GRB2 LGALS1 PTPN6 HDAC1 SMAD7 GNAT3 MMP8 SPDEF SEPHS1 STAT1 TLR4 TREM1 NFATC3 HMGA2 TSLP ADD3 HOXD3 CSF3 FOXL2 NFKB1 ROCK2 IL18 BMPR2 TNFSF10 IL26 IRAK4 HOXB7 PODXL CXCR3 MYD88 HGF ZNF384 BRAF ITGB1 MAPK8 PIK3C2B TWIST1 HOXB5 AREG MAP3K1 SOD2 S100A9 PRL PRKACA IFNA14 DSG2 SENP1 IL1R1 EHF INHA TYMP SHARPIN TYROBP ELANE SNAI2 EDN1 ETS2 EP300 NFKBIA AGER TCF4 GPX1 IL13 BCL2 MMP1 CCL5 CCL21 PTGER4 RAF1 MAPKAPK2 ORMDL3 IRF3 SP3 IL5 LPAR1 TINCR FOSB MAP3K7 TRPV6 LTB4R2 MAPK14 SOX2 CD40LG PROC PLAT ITGB3 PPP2R5C MYC TNIP3 WLS IL4 CREB1 IFNLR1 CDX2 LOXL2 NUMBL STK11 STAU1 PLG GATA6 ANXA7 S100A8 IL6 FLII CD44 PDCD1LG2 PDX1 CSF2 IRF5 LPA IL1A MMP3 STING1 SOX7 PAX4 RET FKBP8 IFNA10 GFI1 IL12A SUV39H1 TRIM24 SOCS1 IFNG CEBPA TNFRSF1A SPP1 HDAC3 IFIT1 IRF7 OSCAR FOXA2 PLAGL1 TLR7 FOSL2 CHRNA1 CDKN2A TNFAIP8 PTGDR2 FCN1 CD300C NOS2 GBP1 PRKAA1 CXCR4 HSPB2 S100A7 HNF4A LIMA1 DCN TGFB1 RC3H1 SOS1 TERT FOSL1 CCL3L3 IKBKB WT1 KDM4D GLI2 MAPK13 CRH SCD5 PIK3R2 JUNB CPE ZNF410 RNF216 SMAD3 IL36G OSM CCL19 APP PRKCH MAPK10 CAV1 MSR1 MAVS CEBPB ADAMTSL4 KSR2 S100B REL TNFSF13B KCNK9 NGF RNASE2 EGF PTX3 BCL6 FCER1G GLIS1 CRABP1 SRPK1 IFI16 PPARG VTN CDH1 FOS LCN2 MITF CUZD1 ZNF580 PI3 TNFAIP3 ETS1 TRIM21 RELA FGFR4 P2RX7 TNFRSF12A CD300LF FBN1 CHUK S100P CLDN7 FOXP3 CD24 PGR PRKCD IL19 IL21 LY96 SUPT16H ENTPD1 TAC1 RPS6KA5 SP100 S100A4 JUN TNFRSF18 IRF6 RHOA BMP2 SP1 GPS2 HOXA7 MSLN MAP3K5 IL10 NODAL IL2 PRKCA IFNL1 CREB3 CCR6 SSRP1 ASGR1 F3 MAP2K6 FOXO3 CREBBP NFKB2 VIM SFTPD PPIF IFNA16 FKBP1A YWHAZ IL1RN SMAD4 BSG MAP2K4 TLR2 PPRC1 IFNA8 NOTCH1 ZAP70 IL36B ADCYAP1 IL6R CD3E MAST2 TRAF6 DDR1 MAP2K1 PRG3 RSL1D1 IRF4 TLR1 INSIG1 GNA15 FADD GBP2 POU5F1 ATP8A2 IFNA6 PDPK1 BPIFA1 ABCB4 IFNAR1 TICAM1 MBD2 IFNB1 SRD5A1 MACROH2A1 HPSE TLR3 IL22 KDM5B WNT5A HMGB1 AIMP1 GATA3 NAMPT FGF3 ETV1 IL17RA HMOX1 TNFSF18 IL17A PPP3R1 STAT3 SAA1 PRKCE SOCS3 NAB2 RARB NFIL3 TANK RUNX3 KLF6 TLR9 HIF1A ESR1 CD14 IRF1 IRAK2 NKX3-1 ZEB1 TNFSF14 IL1B MLLT3 HDAC2 RXRB KLF4 ACOX1 IFNA5 MAZ BATF3 BTC NR4A2 MAPK12 IFNA4 FCGR2A TLR8 ACVRL1 OMP TNFSF15 CAMP KRT17 ITGAV PELI1 CFLAR DLX3 PAF1 VIP SMARCD1 SRC GDF2 SAMSN1 PTEN CCR5 EGR1 CYP27B1 SNW1 RUNX2 MAPK1 RNASE1 GLI1 TXN ZBTB16 LAMA1 PTHLH IL17F NFKBIB PIK3R1 DSG3 FAS PTMA ERBB2 ETV4 RXRA CD40 CD276 KRT8 IFNGR1 IL17C LEP TNFRSF1B YWHAQ SNAI1 CCL2 RALA CD38 ST14 HRAS

Column: 12864_2016_2720_MOESM5_ESM.xlsx-UR_Blue_Thy_INF_v_UNINF-Upstream_Regulator
Genes (449): TNFSF11 IL13 JAK2 CEBPA ECE1 NR3C1 HSD11B1 LIF N4BP2L2 SMAD4 TLR2 CSF3 PRKCA FGFR1 HIF1A DCN VEGFA IGF1 HMGB1 NQO1 SNCA NDFIP1 EDNRA ITGB1 EHF CREBBP FLT3LG HNRNPK TREM1 TNFRSF1B BMP15 CTLA4 ZNF217 ESR1 GLI1 CXCR4 SP100 CTSB BMP6 MRTFA ANGPT2 RBPJ CD44 SFRP1 HRAS IRAK1 NCOR1 FGF2 S100P ITK IL1A PRSS2 PRDM1 LCN2 INS SMAD7 TGFB2 HOXA10 TICAM2 SP3 NEDD9 NOTCH1 ELANE CCL5 HMGA1 PAK1 PIK3CA NFKBIA CDC73 PTPN11 NCOR2 SNAI2 TFAP2C BTNL2 ADAMTS12 SOD2 ANXA1 NREP ZEB2 GATA6 CXCL8 HTT CCL11 IL10 IFI16 PBX2 S100A4 FAT1 GATA1 MMP9 CTBP1 MAFB STAT3 EDN3 PRKAA2 INHBB TGFA LRPAP1 ESR2 MTOR SERPINF1 STAT1 FOSL1 ROCK1 HDAC3 PGR S100A9 GFI1 IKBKG OSM IL1R1 CCN1 GATA3 PTGS2 NR2F1 ETS2 NFATC1 PROC PPARG CDH1 VIM CEBPD IL6 VGLL3 PLA2G4A BPIFA1 PRKCD CAMP RAF1 FBXO32 IL15 BMP7 FLI1 PGF GDF15 SMARCA4 TP53 MATK TP73 NKX2-1 ELN FOS IKBKB TCF4 LUM LDLR SATB1 CXCL12 CEBPB BCL6 TYROBP TGM2 EPO FOLR1 UCN RAC1 IL17RA ACVRL1 CD40LG DICER1 CSF1 INHA NGF ATP8A2 FN1 KRT8 IDH2 VHL ERG CBFB IRF8 IFNG PRKAR1A BRD2 FUT8 INHBA OLR1 PDLIM2 GLIPR2 OGA STAT6 HMOX1 MYB PTH DPP4 TP63 FOXF1 PTX3 BID CIP2A PECAM1 KNG1 IL21 MMP8 LEP PTEN ETV7 ETV5 XDH ADIPOQ PPARA FANCC TNFSF12 AGT CSF2 SUV39H1 PRKG1 LY6E CREB3L4 NAB2 BDKRB2 FES POU5F1 IL18 EGF CSF3R BDNF TERT PAX3 PDGFC EZH2 DUSP1 SOX1 PRKAA1 BMP4 SPHK2 ZNF521 HOXB8 APP MYD88 CCN5 KLF4 MRTFB VIP PODXL SLC12A6 IL12A PLA2G2D JUN VPS26A LGALS3 SRC BCL3 NHERF1 SREBF2 IL4 ROR1 SNAI1 AKT1 MAPK8 LIMA1 BSCL2 SOX3 KITLG NAGLU BGN LOXL2 ZNF652 CYP51A1 PAX7 WNT5A CD5 VTN TGFBR2 PLG HPSE SPDEF THRAP3 GJA1 CEBPE PPP3CA MYOC LTA IKZF1 VDR INSIG1 LTBR CLDN4 ERBB3 FOXA2 UPK3A JUNB KLF2 ETS1 HDAC1 APOA1 FGFR2 WT1 EGFR TRAF2 BRAF CYBB PLAU IL1B ABL2 NOX1 TGFB3 TAC4 EGR1 ERBB4 TET2 HIPK2 RUNX1 COL18A1 PRL RB1CC1 IL3 IL2 STAT4 GMNN AZGP1 APC SRF GLI2 CCL2 AHR TRIM33 GATA2 BSG G6PC3 CYP4F2 CD69 JUND NOP58 EDN1 GDF2 ITGA1 CXCL2 APOE TNF HOXC8 MXD4 ADAM10 KRAS MITF IL17A LMNA SPI1 SP1 EGR3 HNRNPA2B1 SERPINA3 EP300 F2 SFRP4 APBB1 NR1H4 TNFRSF1A HDAC2 EFEMP1 DNAH8 MYC LYZ CD28 RELA SPP1 CHUK TWIST1 PLAUR MEOX2 SYVN1 ANXA7 ABCC1 RUNX1T1 NFKB1 PDX1 PKM KIT NCSTN IFNB1 MPO MAPK1 EGR2 ELF1 ZEB1 HTRA1 MZF1 PRKCE NPC1 IL5 TOX LAMA3 PRDX2 AR ELF4 CD40 KMT2D C5 CNPY3 SOST NCOA3 DYSF TSC22D3 PURA REL IL6R F2R HOXD3 CREB1 LCOR PBX1 ARNT CTBP2 KLF10 TFF3 BACH2 SIX5 TRAF3 CDH4 TFAP2A SDCBP TLR4 CLEC11A SMAD3 PTGES TIMP1 TGFB1 KLF8 ACOX1 POU2F1 MUC1 SOX2 MXD3 EPAS1 RUNX3 FAS ETV6 PITX2 HGF DKK1 TAF4 CYP2E1 MSC RUNX2 MAPK14 BMP2 RET HOXA9 PIK3R1 CTNNB1 SYK WNT3A MECOM DUSP2 MAP2K1 AGER CYP1A1 ERBB2 MED1

Column: 12864_2016_2720_MOESM5_ESM.xlsx-UR_Brown_Thy_INF_v_UNINF-Upstream_Regulator
Genes (466): HIF1A IL5 IFNG VEGFC TGFB1 CREBBP MAP2K6 SYK RPS6KA4 TNFAIP2 TRIM24 IFNAR1 CEBPB NKX3-1 BRD4 RAC1 IL3 IGF1 EGR1 PDLIM2 IFNA21 SP1 IRF5 CD44 CTSZ SOAT1 STAT4 WT1 IFNA14 ZC3H14 IFNA8 IFNE KRT17 APOE IL32 SLPI FASLG LEP F2 NAA30 LY75 CCL4 ADCYAP1 NFE2L2 HGF FADD CGAS SOCS3 IFNA2 TP53 VSX2 CORT SOCS6 GFI1B TACR1 NPC1 ITGAM ICAM1 ANG C3AR1 CCL3 NOS3 ITK P2RX7 CTLA4 IL1RN INPP5D ITGAL ZNF467 CREB1 IL2 NOG ZFP36 CYP7A1 TLR2 MAP3K1 CAT MKNK2 IFNA17 CCL5 CD46 CD28 WNT5A PLA2G2A IL36B MBP NFIL3 CCL21 CD38 SEMA7A PARP9 SELP GNRH1 PAX3 IL27 JAK2 CASP8 CDK8 SELPLG NR3C1 DEPTOR TNFSF13B FZD9 IL17RA NR1H3 STK40 IL17A LDLR IFNK AGER HNRNPC ABCG1 RELA IL11 CD5 ACKR3 NSD2 CD209 SQSTM1 MYD88 USF1 AKT1 DNASE2 PPT1 TNFSF10 MYC PRKCA IRF7 PPARD TLR7 EIF2AK2 ITGB2 BID KLF6 IFNA10 IFNL1 IFNA16 TRPV4 PTGER4 CYP27B1 ZAP70 VIPR1 ADA TLR5 POR FCER1G IRAK4 IL1R1 PPRC1 ORMDL3 STING1 IL27RA SAMHD1 IL11RA ABCA1 GFI1 TGFA NLRP12 S1PR3 ESR2 BRCA1 PGR CCL2 GAST FPR2 MAP3K7 STAT3 MAPK1 PDE6B URI1 TLR3 IL25 TICAM1 NQO2 BTK MARK2 IL33 ANKRD17 CD226 BRD2 IL6R ANXA1 TNFSF11 PRKCD SPHK1 PSEN1 C3 MST1 HRAS SOCS1 NFATC2 MIF CXCL8 MS4A1 JUN SLC9A3 OAS1 GNA15 IL1A GPX1 ATM TLR4 HMGN1 CCR2 PRF1 IFNL2 IL24 LIF FOXL2 FCGR2B STAT6 IL7 VWF MOG NEK6 CASP8AP2 RSF1 TNF INSIG1 REL RPS6KB1 CRKL PIK3R1 MLST8 CRP SMAD7 PRDM1 IL6 MET NEK7 PAF1 CYLD CHUK STAT5B LSS MAPK14 TRIB1 ALDH1A2 PML VCAM1 LIPG UBA7 LMNA VIP TSLP IL18 ESR1 PTPRC ADIPOQ MAP2K4 NCOR2 IL10 MAP2K3 STAT1 NFKBIB MAP2K1 IRF6 IL15 LY86 RGS10 CCR5 RPS6KA5 F2RL1 SAMSN1 SRC RNASE2 IL13 NOS2 TLR8 STAT5A VAV1 IFNAR2 NUPR1 PRL IKBKB PPARGC1A NCK1 RBP3 CD40 C5 PIAS2 EBF1 CNTF PPARG ACKR2 TRIM8 MMP2 CDK7 TAB1 TNFSF12 MOGAT1 GSK3A TLR9 PLAA DOCK8 IRF1 USP18 BCL6 TREX1 PTK2B LYN IL17D SPTBN1 PLK2 IL1B MSC IFNB1 SASH1 IL12A ALOX15B HMGB1 KIT CD70 SPI1 EREG MAP3K8 TGFBR2 MYOC NLRC5 KITLG MAPK9 TNFRSF8 KAT2B TNK1 EIF2AK3 NBN CEBPA IKBKE ARHGAP21 TGFB2 KRAS MMP7 BTNL2 CLEC7A PLK4 NKX2-3 PTPRJ JAK1 NR1H2 SP3 AVP NFKB1 CSF1 YBX1 RETN ADORA2B SMARCB1 RIGI EP300 PIGR IFNLR1 DCAF1 RICTOR IRF3 CNOT7 CD40LG CSF3 OLR1 TBK1 AKAP13 PLAU TP73 ATF4 IRF9 AGT S1PR2 TNFAIP3 VEGFA AIMP1 OSM FAS CREM SOX10 APP IL17F TREM1 IL21 IFNA6 PLA2G10 FOXO3 IL12B ITIH1 IKBKG KLF2 TNNI3 IFNA7 IFNA5 ACSL5 NODAL PRKCB IFNA4 GAPDH ELAVL1 PPIF STAT2 PPARA STK11 PTEN ERBB2 IRF4 MAP3K14 PARP1 INSR CD2 DUSP1 APH1A IL10RA SATB1 SMARCA4 CD24 GLI2 NOD2 IL4 TGM2 COL18A1 IRF8 MAPKAP1 HNF4A AGRP NFKBIA CSF2 DICER1 TNFRSF17 HSF1 TIRAP CD83 BRD1 NPC2 CAMP ATP8A2 RNASE1 CD14 CTSE TRADD FOS ITGB3 FOXO1 CD3E EBI3 BCL3 TRAF5 EDN1 EPHB6 NTN1 SMAD4 MTOR GSK3B MAPKAPK2 TERT CFTR TAF4 TNFRSF1A IRF2 CHRNA1 PTGS2 IFNW1 CCK MAVS THRA RNF216 NFKBIE HTT FCGR2A RHO RIPK2 C5AR1

Column: 12864_2016_2720_MOESM5_ESM.xlsx-UR_Turquoise_Thy_INF_v_UNINF-Upstream_Regulator
Genes (239): IL1B PCM1 AURKB CSF2 E2F4 IL31 FOLR1 WAC PPARA ANGPT2 CD247 CDCA7L EZH2 FOXM1 SHH HOXB4 FN1 CREB1 PTTG1 NFYB ZBTB7A CCNA2 CEBPB TRRAP SMAD7 JUN PTPN3 MAP2K1 PPARGC1B COPS8 USP1 TGFB1 UXT DOK2 TREM1 HLA-DRB1 BRD2 MYBL1 TOP2A ELAVL1 FZR1 CKS1B CDK4 RBX1 NDUFA13 E2F2 CDKN1A SPARC BNIP3L ANPEP HSD11B1 TOB1 GPC1 IGFBP7 RUVBL2 EIF3A MYC MYBL2 E2F6 SET PPP2CA IL5 EGF CBX4 ADRA1D ARF6 STAT5A PAK2 CHUK HCAR2 FUBP1 CHEK1 TNFSF11 SFTPA1 HDAC2 FOXO3 GNAI2 ADRA1A PTEN E2F7 EIF2AK4 CBX3 ZAP70 TFDP1 LCN2 PTP4A3 VTCN1 SYF2 CCNK IL2 TP53 S100A6 NSD3 PRKCZ FBXO44 MTPN EGLN1 TP63 MCM7 TNFSF13 NRAS IL15 RABL6 CD40LG INSR NFAM1 EPO YY1 AIF1 PBRM1 AGA ACTL6A CD38 MXI1 TBX2 EIF4E PARP1 E2F1 SPN MAP3K8 FGF9 EP300 MED1 CCK E2F8 CDKN1C TRIB3 CCNE1 IRF4 BRD4 CEACAM3 CARM1 CREM CUX1 TASP1 MAP2K2 GSTA4 CKS2 IGF2 KMT2E STUB1 NFKBIA FOXO1 KAT5 SP1 HDAC1 COMMD1 LSM1 HGF ATAD2 TRAF2 HNF1A MTOR SRSF1 RBL1 IL4 APP RBL2 NR3C1 ATF4 REL CDKN2A EP400 NTRK2 FANCA NLRP3 MAFK MCPH1 IL3 TFRC RPL15 CYBA DRAP1 PAG1 HNF4A CDC20 TERT CD2 AR NUPR1 IKBKB HIF1A KDM5B ATF3 KRAS FOXP3 SUV39H1 BRCA1 MPL F2 LONP1 KDM5A SMOC2 ACTB CCND1 SMARCA2 MAX CDC27 SMARCE1 HSF1 CDK2 YAP1 HRAS TNF EIF4G1 ATF2 CD9 KDM4C CDK12 KLK4 LRAT E2F3 CCL2 CUL4B VHL PCGF2 CUL1 PCBP2 ALDH2 CHFR E2F5 TCF3 ONECUT1 RNF40 SMARCA4 AGT ERBB2 PML TCOF1 IL6 LATS2 PGR PTGER2 EGFR RB1 PRAG1 SMARCB1 RAF1 ATM

Column: 12864_2016_2720_MOESM5_ESM.xlsx-UR_Green_Thy_MEC_v_INF-Upstream_Regulator
Genes (200): IL6 TXN PAX3 TGFB2 NFATC2 PPP2R5C COL18A1 HRAS SMAD3 TNFSF13B MYOC MAPK3 CD5 NOTCH1 CRY2 FOXO1 SP3 COL7A1 NR4A1 MAPKAPK5 FBXO32 CSF2 TP53 RBFOX2 NGF F2 MYC HDAC1 NPAS2 BMP10 TAF4 EIF2AK3 EPHB1 MYB TNFRSF1B SP1 ANGPT2 TNFSF11 ATP2A1 OSM PRDX4 CEBPA INS HGF ACOX1 KIT DICER1 WNT3A FANCC ZNF608 CD38 TMBIM6 CD40 RETN SMAD2 MED1 IL2 PROC PRKCA BRD2 RUNX3 SRF IGF2 ACVRL1 LYL1 BDNF EP300 SNAI2 TREM1 LEP GIPC1 GSK3B TCF3 NFKB1 IRF8 GFRA2 IGL CSF1 PRKCB TNFRSF18 CBFA2T3 OGA AGT TP63 ING2 NR3C2 SPIB PRKAA2 IL3 IL7 INHBA ITGB1 RRM2 UCP1 EGFR CD3E GDF2 MATK MTPN CD28 NFKBIB TNF EPO HNF4A FLT3LG IL1B SH3KBP1 UBE3A JUN AGO3 HAND1 BMPR2 GATA1 CSF3 FOXG1 GFI1 AGO4 TGFBR2 ERG NLRP12 CD44 AGO2 HDAC2 RBCK1 IL4 PER1 SMARCA4 ETS1 EGR1 PGF CREM AFP SOX11 EGR2 HSP90AA1 IL5 EDN1 APP IHH CREB1 VEGFA IL13 IL15 FLT3 ARNT NQO2 HIF1A F2R STAT3 BRD4 HOXA9 PRKAG3 PTEN ZBTB7B YY1 FOXP3 FGF2 CREBBP ARMCX3 ELF1 FAS SPI1 REL HMOX1 TGFB3 FOXO4 CD2 NFKB2 PPARGC1A TFAP2A ETS2 COL1A1 POU4F1 CD40LG KITLG RAF1 IKZF1 WT1 BMP2 TP73 APOE STK11 CD86 GATA3 TGFB1 ERBB2 BARX2 NR2F1 VEZF1 DACH1 RUNX1 TCF7 AKT2 FOS CBFB AGO1 PLCG1 NR3C1 BCAR1 MECOM

Column: 12864_2016_2720_MOESM5_ESM.xlsx-UR_Turquoise_Thy_MEC_v_INF-Upstream_Regulator
Genes (565): PDLIM2 TGFA PTPN11 NFKBIA FGF9 SMAD5 NR2F2 WNT5A FOXF1 CSNK2A1 LIF RETN HNRNPA2B1 NOTCH3 PIAS4 LRP1 ERBB3 PPARA CREB1 DNMT1 GH1 ADAMTS12 IDH2 PTHLH PAK1 RPS6KA5 TGFBR2 KLF10 VHL SUV39H1 DUSP1 SGCB EHF GPER1 TCOF1 PRKCE SOX1 PROC HRAS MSX2 ITGB1 IRF6 PPARG ZEB1 CREBBP SIX5 SMARCA4 PAX7 NODAL CAMP TFEB BRD2 ATIC JUN BDNF CEBPE CCN1 INSR CD38 HPSE LDB1 NHERF1 PLIN5 OPRK1 ADAM12 NCOA3 TP53 PRKAR1A LTA ATP6AP2 IL21 TAF4 RETNLB CHI3L1 SOX10 SULT1E1 AZGP1 PTGES CEBPB SAA1 BSCL2 HOXA9 IL11 PTGS2 CD40LG THY1 SYVN1 OLR1 SREBF1 CDH1 EP300 TAL1 GJA1 NKX3-1 PKD1 PROK1 BRD4 SRF ATG7 FOS CYBB IGF1 TGFB1 IL3 COL18A1 IRF8 ITGB1BP1 SCGB1A1 PRL SMAD7 NR1I2 EDNRA IKBKG GLI1 EGF TWIST2 FOXM1 DICER1 MAP3K8 CSF2 DLL4 STAT4 LAMC1 IL6 PTGER1 CCR1 PGF CBL MAP2K4 LIPE F2R GCNT1 IL17A PRKG1 MERTK CACNA1C PRKCA TGM2 IGFBP7 CEBPA ARNT ELF1 PTX3 GNA13 HNF4A IRS1 NCOR2 MAP2K1 INS SRC NFKB1 TFAP2A NR3C1 ETV4 NOD2 AGER TICAM2 MITF MED13 RUNX1 CD28 CAV1 HOXA7 CTSB LEP GRK2 SPHK1 MAP3K3 IPMK CASP8 MTOR TNFSF12 CRH GFI1 PTH MIF ITGB3 RND3 KLF2 ANGPT2 RARG KLF6 VIP SOX17 HOXD3 CHRM3 ADIPOQ RACK1 PAEP CORT ETV5 MGAT3 IGF2 TREM1 SCAP CCAR1 NUPR1 UPF2 CTBP1 ALDH1A2 CD40 SOD1 IL10 MKNK1 SLC25A13 PBX1 SIRT2 LOXL2 GDF9 GPD1 GMNN PTEN ADRB2 CTBP2 BGN TWIST1 AGT INSIG2 PLAUR ID1 GATA2 ENG S1PR3 RELA ILK CALR PTP4A3 GNA15 ZIC1 AGTR1 LGALS3 NQO1 KMT2A NFIX ROR1 PAX3 DNMT3B EGR2 DCN MAPK14 INSIG1 MYC RGS10 BAG1 NHERF2 CD44 NCOR1 HNRNPK CCDC80 ERG NR1H2 ITGA5 TGFB2 NKX2-3 NRG1 ERBB4 JAK2 ETS1 CIP2A MET PIK3R1 SATB1 STX2 CCL5 KMT2D CFTR NOTCH1 TGFBR1 FGFR2 SYK FOXA2 HTT MZF1 GLI2 HDAC3 CYP2E1 NKX2-1 GNA12 C5 GATA3 PRKAA2 PCDH11Y CDX2 LDLR ITIH1 CLDN7 ROR2 SP2 KLF4 PDX1 LPL FOXO4 TAF4B APOA1 ITGA1 SOX2 CD69 CXCL12 AR DEF6 IL4 HMOX1 CDH4 HOXC6 PPARD CTNNB1 POR TRAF3 FN1 MYOC SQSTM1 FASN IL13 KITLG NOG GNB1 ANGPT1 CSK BMP6 ERBB2 UXT IL6R MRTFA HMGA1 IGF1R CHUK NPPA ETS2 WDTC1 MMP14 RBPJ CX3CL1 BMP2 CCL2 IFNG EHHADH TRAF2 JUND MYD88 SERPINE1 EPO GRB10 JUNB RAF1 STAT1 SEMA7A FOXC1 ITGA3 SERPINF1 TLR4 AIMP1 CSF1 POU2F1 MEF2D FAM3B TCF7 MYB SERPINA3 RNF17 BACH1 PSEN1 SPDEF SMAD4 FUT8 FBXO32 ESR1 ACVRL1 ZNF652 GATA6 F3 EGFR SNAI2 ADIPOR2 SPI1 FABP4 LMO2 APP DVL2 APOE FGFR1 IL5 ATF2 SIM1 TET2 TCF7L2 FGF1 THRA S100P FBN1 SPP1 PRKAG3 F2RL1 EPAS1 RHOA WT1 ARNT2 IDH1 MAPK11 CDKN2A MAPK1 EPHB4 IKZF1 CSF3 MBD1 CNR1 ZEB2 SFTPA1 FGF2 NME1 KLF8 RAC1 TAC1 MAPK8 SHH CLEC7A ANXA7 STAT3 ADM MRTFB GDF15 HDAC2 TGFB1I1 NFE2L2 ALOX12 OGA ADCYAP1 SMAD3 FLT1 CYP1A1 PDGFB SP3 BID SP1 CTNNAL1 EZH2 KIT KLF1 EDN1 BMP4 PRDM1 PDGFRB PLA2G4A HMGCR NREP ALOX5 DGCR8 BMP7 NRXN1 STRA6 CSF3R TLR2 ETV1 TP73 PRKAA1 F2 CEBPG SREBF2 RLIM CDH2 PPARGC1A GLIPR2 FOXC2 FOLR1 PLCD1 MCAM PRDX1 ADAM10 RAPSN PLA2G2D CEBPD MAPK12 IL15 HOXA10 LPIN1 CD14 APC KRAS INHA NRAS ODC1 RXRA MYCN IL1B IKBKB WNT1 PTK2 IL2 CACNA1A PPP3CA EDN3 NPC1 SPRY2 WNT3A WWC1 TNF TGFB3 DKK1 KNG1 DDT ITGAX TNFSF11 DNMT3A GDF2 KLF5 INHBA KDR LIMA1 NAB2 GATA1 HBEGF HIPK2 RET IL1A HDAC1 APLN NEUROG1 PIP5K1A AHR STK40 PRKD2 ANXA1 SOX3 VTN NR1H3 MAP3K5 TP63 MUC1 ESR2 THRB RUNX2 CCN5 PIK3CA NEUROG3 ELANE HSD11B1 ATP8A2 SNAI1 PGR KCNJ2 SUZ12 XDH MUC4 S1PR2 COL4A3 NR3C2 PLAU STAT6 TERT PDGFC RPS6KA4 VEGFA RHO NR4A1 AKT1 OSM HIF1A SFRP4 TG MST1 PAPOLA FAS GPI HGF IL33 EGR1

Column: 12864_2016_2720_MOESM7_ESM.xlsx-Endometrium-Gene
Genes (12): GZMA ITIH4 CXCL10 JCHAIN OAS1 CD8B GBP1 PAMR1 CCL2 FBN2 ISG20 CD3D

Column: 12864_2016_2720_MOESM7_ESM.xlsx-Thymus-Gene
Genes (11): CASP1 GZMA MPO CXCL10 MX1 CD8B CCL2 CD3D GBP1 TNFSF10 OAS1

Column: 12864_2016_2720_MOESM1_ESM.docx-0-Gene_symbol
Genes (16): CD3D GBP1 PAMR1 TNFSF10 MPO CCL2 JCHAIN ISG20 GZMA CD8B RPL32 OAS1 FBN2 CASP1 ITIH4 MX1
